Paper: PMC11748578 (part 2 of 4)
Source: Rummagene, which extracts columns of genes from supplementary tables. Genes are given as human symbols even where the study used another organism, and not in the table's order.

Column: 13148_2025_1812_MOESM2_ESM.xlsx-STable5-Supplementary_Table_5_Differentially_expressed_genes_following_AZA_treatment_in_hypoxia_1_O2; 13148_2025_1812_MOESM2_ESM.xlsx-STable5-Unnamed_5
Genes (1837): TUBGCP5, IL4I1, WDFY1, CXCR4, CDC42EP4, PUF60, CRELD2, EEPD1, MELTF, SGPL1, DENND1B, PELP1, SLC33A1, FER, HSD3B7, P4HB, PCED1B, VIM, PLK2, CSTF2, MVD, DLL1, NUFIP1, ARPC2, ALDOA, CEL, IMP4, PIGW, USP36, HNRNPDL, DHRS3, JRK, ITGB2, HEATR1, MGST2, SLC27A1, PGM2, ENOSF1, ZFR, BIN1, CLOCK, CHFR, TPI1, IFI6, RDH10, SLC75A1, SIPA1L2, PNN, PM20D2, NOLC1, CDC25C, TACC2, DNM1, SIGIRR, ZMIZ2, CTSD, VPS26A, SLC39A11, PPARD, DUSP8, CDHR1, TRAF3IP2, CYB5B, CTU2, B3GNT5, PDE4D, SRGAP2, FGFR4, BAZ2A, BNIP3L, KSR1, HOXA13, NADSYN1, RILPL2, RRS1, ORC5, FBXO16, ZNF761, B4GALT5, WDR27, ZNF407, GPAT4, NCKAP1L, AMIGO3, S100A4, SESN2, PTPN12, GALNS, CHRM5, PNKD, TPP1, PARP9, SNRPD3, CALML4, MFGE8, ORM1, CFL1, SLC25A40, TBC1D1, KLHL35, ASMTL, GTF3C5, TMED2, CEP19, IL16, TPSB2, IDI1, ASPNAT, NDUFB8, LMAN1, TRAF3, SLC29A1, SLC3A2, CFP, GBP2, SLC7A5, APLN, OAF, PPP1R15A, PLXNB2, SIAE, SAMSN1, ZNF225, WDR91, EZR, PRDX2, ABCE1, ODC1, FES, PSORS1C2, STK26, HSBP1L1, EMP3, FARSB, GPR63, ZNF683, RBM47, PEBP1, CCL24, ITGB7, IFI27, TENT5A, RET, PRKAR1B, LRBA, SBF2, CHD7, RBBP7, DECR1, RNF125, GNS, TP53I11, PNMA5, NOP16, ZBED5, ZNF274, EEIG2, LGALS12, GMCL1, CDIN1, TGFBR1, ENTR1, WDR75, GRSF1, PRTN3, TFEB, GYG1, SLC50A1, ZRSR2, DDT, LANCL3, SFXN3, DPH2, NT5C2, PRKCB, PRC1, TMEM14A, NGLY1, ICE1, ANXA11, IMPDH2, SON, INPP5E, RAB3GAP2, RRP12, PHLDA2, MTARC1, ENTPD4, IRAG2, EML3, CITED2, DZANK1, LST1, ADIPOR1, RBM38, LGALS8, MPC2, RTL5, HAL, TMT1B, JUN, CBS, PYM1, GRAMD4, GAS6, CYP51A1, HSPA5, SLC17A9, SRGAP2B, ZNF33B, MYLIP, GAA, SYP, EPOR, SMYD2, FANCA, SLC2A3, TUBE1, TMEM65, PCYOX1L, QPCTL, PGPEP1, ADHFE1, DBI, PCDH9, ARHGEF19, PMP22, COPE, RAB1B, CD151, RGS19, SLC29A4, MPO, MVK, RABGGTB, TMA7, TMEM38A, PPIB, DISP2, ILRUN, ZDHHC8, HELB, PHACTR1, ECPAS, KDELR2, NFKBIA, TM7SF3, NINJ2, MPC1, NUSAP1, WT1, TLE1, DNAJB12, SAT1, SEZ6L2, GRIN2D, AGPAT3, SLC26A6, SLC16A3, NUP210, SCAF8, JUND, NAV1, UBA7, MDFIC, PIGO, IRS2, FAM135A, FAM162A, RALGAPA1, RFX3, CEP70, UBE2F, CCPG1, ZDHHC3, DVL2, GAPDH, FUT7, SMPDL3A, C11orf21, PRKAR1A, LYRM1, BCKDHA, PELI3, IFRD1, DDX54, ASB2, DERL2, ATF4, UTP18, ARHGEF12, FLVCR1, PACC1, MPI, CBX1, LDLR, TSPO, HYAL3, CARD9, SERF2, MYO6, ADAM10, EPX, AGAP2, MAPK3, TNFRSF1A, SLC39A8, OST4, CORO2A, IGSF9B, ZNF595, EFNB1, STRIP1, PHACTR2, TBL3, CISH, ABCB11, PGP, ANKMY2, PIK3CB, LBHD1, NHSL2, FCGR2A, SERINC2, RCN3, TRPV2, TTLL4, ADAR, SC5D, TRPM4, ZNF235, CD300LB, TMEM41B, NRM, COL6A1, FEM1A, TSC22D4, ZNF200, ABHD4, ATP6AP2, GANAB, ZFAND4, GADD45B, PLXND1, SLC37A1, ZNF180, CYP4F3, RAC2, GM2A, PECAM1, TSPYL4, CKAP4, CALR, PCDH12, CEBPD, PIK3R2, PCLAF, DHRS7, IRF2BP2, JDP2, HEBP2, AKR1A1, ARHGAP21, TMSB4X, ANKRD52, SPATA2, APLP2, PNPLA3, IPO4, PAPPA2, COX6B1, APOBEC3C, MPND, LY6K, TTC7A, SLC27A4, TMSB10, PRKACB, CHD8, CD300LF, THEM6, SMG5, CHAC1, SLC12A7, PARP14, IGLL5, AXIN1, MOB1A, MRC2, DERL3, BSN, ZNG1B, SHISA2, TOP2B, RALGAPB, RHEX, ADIPOR2, ANK2, HSP90B1, CENPI, TUBA1A, KMT5A, GOLM2, CDKN2C, ADAMTSL4, RRM2, HIPK3, ZFP36L2, SYNPO2, SPNS3, NOP9, WDR25, DCAF17, ORAI1, HHEX, FSTL5, GCFC2, CADM1, PLD2, SLFN11, NFKBIB, SH3BGRL3, RAB44, MISP, IRF9, PDK3, TMEM135, QTRT1, OS9, APOL4, GPRIN1, RFLNB, SIGLEC1, GOLGA8B, ZNF506, PGM3, CHP1, SPN, MAGT1, IRX3, DNPH1, EID2, GRN, PEX26, SESN1, CES1, LBR, PNPT1, PRMT6, SREBF1, HP, FAR2, PTGFRN, CTBP1, PLIN3, MYL12A, H3-3A, AHRR, OGFRL1, PINK1, IPO13, ABCA2, PLAUR, PDK1, WBP2, APOBEC3G, ATAD3A, C3AR1, CCAR1, DBNDD1, RELB, BMF, NUDT7, SMIM30, RPS19, RAB13, DOCK10, CDKN1A, UBL5, ARAP3, FBLN1, SKIDA1, ZCWPW1, TAF4B, TMEM14C, VGF, PDCD4, ZNF692, TMEM255A, SH2D3C, ABHD17A, IDH1, CTH, SEC23A, NFKB2, TAPBP, PDIA6, SUB1, HEXB, CNTNAP4, GTPBP4, ZNF26, FGL2, CYBB, HSD17B7, STAT3, KCTD15, SESN3, AUP1, C5orf24, NIPBL, TLN2, ZNF37A, TMEM154, EMB, ELOVL3, FAM156A, DDX47, SCUBE1, RANBP2, MAPK9, PTK2, ZNF783, ARHGAP33, CPNE2, WDTC1, NES, CTNNAL1, ZNF264, HMGCR, MAP4, TMEM145, KLHL30, LRG1, MTM1, VENTX, NRROS, INPP5J, H1-10, ZNF286A, DCAF7, ALCAM, OSTC, TEC, ZNF618, PSTPIP2, ZNF428, FAM117A, ANXA4, E2F6, NFIL3, ACTN1, PALM, INHBE, LAPTM5, FUT4, ARMC6, LZTFL1, NREP, KDELR1, KIFC3, RESF1, SLC6A9, MLC1, ARHGEF18, PIP4K2B, ZNF155, GEMIN4, BBLN, P4HA1, ETHE1, DNAJC24, DISP1, SLC17A7, IQSEC3, CYB5D1, CMTR1, CALCOCO2, GAMT, CMYA5, ASNS, DCAF4L1, S100A9, MX2, NEK9, NAA15, LRWD1, GPR85, CFD, JAK3, SECISBP2, MDH1, CETN2, TPCN1, DHRS9, HIP1R, IFNGR1, PLPBP, CDK2AP1, FMNL3, ALDH6A1, CHPT1, MAU2, TECR, EIF4EBP2, JAG2, ZFAND2B, PDXK, WIPI1, TNFSF13B, MIF, PML, CCNG1, LILRB1, DRAM1, CD300C, AGRN, PLXNA1, SYT11, AMMECR1, DHCR7, PTMA, NRG4, GLO1, GSN, PC, SCP2, TMEM97, PLAU, MAD2L2, VWCE, LAMB3, BIRC6, ZBTB40, SH3BGRL, RDH11, MARS2, SNX3, STAG1, SCIMP, FXYD5, SLC25A23, PTGDS, BEGAIN, ERG28, SLC6A13, MMAB, GDF1, CTPS1, CPT1A, NFE2, RUNX2, PTPRN2, PHLDB1, SLC39A13, MSN, S100A10, NOL11, SND1, GRWD1, PBXIP1, CFAP92, EEF1A2, PGAM4, MEF2C, TIMM50, PRAME, MAP3K1, ADK, IFNGR2, AZU1, MYG1, WDR35, AGA, PSTK, ASF1A, NECTIN2, WWOX, RAB4B, NUCB2, ATP6AP1, CD164, IGSF8, PRKCSH, MX1, IQGAP3, STAR, TRIM44, ACSL1, EXTL3, ARLN, PRDM10, ACADM, ACAT2, ZNF107, PGK1, ATP5MC3, ZNF845, DBP, KCNQ3, RBM14, YIF1B, ELOVL6, OSBPL5, FDPS, ARHGEF11, FOSL2, UACA, PRR11, ACTB, USP45, FSCN1, ZNF7, RAD50, PLEKHA4, KDM7A, DUT, GDF11, AACS, STMN1, PPP1R13B, RXYLT1, ATF5, MCRIP1, ANXA2, PIEZO1, SLC43A3, NEURL4, ZDHHC20, SPIN4, NR1D2, CASKIN2, S1PR5, HADHB, RAET1E, LAT, TK1, TRNP1, ADA, KCNG1, MUC1, SERPINB1, DNAJC17, TUBA1B, PYGB, TOP2A, RXFP1, HERC1, ANP32E, OTP, SEPTIN6, NLE1, TPMT, ULK2, GGT5, ZNF268, GPT2, RGS18, POLRMT, CD63, SRA1, TIFA, HMGN1, ACLY, MPP1, TFB2M, MROH1, CKS2, DCAF6, ZNF302, IMPA2, WDR73, TTC4, PFN1, POR, MGST1, SCARF1, BAIAP2L1, ATXN7L2, SLC16A13, PRSS57, DENND1A, VPS13B, NSUN5, NSDHL, MAPK14, FAM219A, VPS13C, SEMA4B, GBE1, ADNP, ITGA7, SLC7A2, SARNP, STAT1, ECE2, GFI1, ZNF140, RNF24, SMYD5, SYPL1, ITGAM, BRICD5, CUTA, ZNF227, DUSP6, EIF2B4, PACRGL, DSTN, PRMT5, PLBD2, LRRD1, CTNNBIP1, MKNK1, PRICKLE1, CD53, BAHCC1, DLX1, ZNF664, PASK, PAK1, P2RY2, TTC3, CD83, AGAP6, ARHGEF6, SPRY4, GTF3C3, CTSA, DPM3, BMP8B, POGK, CLCN6, VAT1, KCNC4, DHX30, PARP12, GPATCH4, SLC71A1, TGM5, AZIN2, GGA1, ANXA1, CD244, TMEM116, MGMT, CCSAP, BLVRA, MS4A3, THEM4, TAF1D, PCK2, VARS2, PSAT1, FASN, RAB3GAP1, ZNF185, CCNYL1, TCIRG1, SFXN4, SSR3, GNG4, CERS1, BHLHE40, GTSF1, CAMTA2, EMG1, F13A1, SAFB2, TNXB, ARMC9, TWSG1, THADA, NMD3, ARRDC1, CD84, PSMC3IP, GPI, NFXL1, LAMC1, PDGFA, ZNFX1, MYL12B, SPHK1, SRP14, NDST2, DCAF13, RBM22, NEK3, DDX20, BEND5, MYO18B, ANKH, GBGT1, POLR3G, ARHGAP5, MKRN3, AP3B2, LIPA, SLC15A2, NHERF1, PTPRCAP, KBTBD8, COG2, SNRPA, SUCNR1, LRRC8C, MYADM, IFITM2, RBM19, SZT2, WDR6, SLPI, BTG3, TMED10, TMEM164, ZNF527, GCLC, PRDX3, PRDX6, EOGT, WDR43, VARS1, RPS6KA2, ZNF530, ZBTB38, EIF4A2, CCDC150, MYO10, CALHM2, MYBL2, ITM2C, STRADB, FLT3, RASSF3, SLC2A4RG, HIF1A, P2RX1, ABCB10, THBS1, NLRC3, TMTC3, ITGB5, UTP15, AK7, INPP5A, PTPN22, GEMIN5, ST13, NSMCE4A, ABCB4, ZNF134, ARMC5, DGCR8, ZNF529, ICAM4, DOCK6, LITAF, CSNK1G2, ZNF532, ZNF84, ATP6V1C2, TMEM268, ANKRD33B, XPO5, HILPDA, PRMT3, TSEN15, ANTXR2, MIER3, HPCAL1, PRKAR2B, NFKBIE, SNTA1, SOCS1, NUCB1, CITED4, SQLE, S100P, CLEC5A, PLA2G4C, SPTBN1, AGTRAP, COTL1, SQOR, ARHGEF2, DYSF, ADGRE1, PRKCD, USP44, FZD5, EPSTI1, XK, STT3B, DMXL2, ZNF181, PRPF40B, PRDX5, LCP2, PTEN, LOXHD1, YARS1, VAMP8, IQGAP2, ALAD, VKORC1, ENDOD1, CPAP, CHST2, MMP15, KRI1, RAB11FIP3, STAU2, TAGLN2, TNFSF12-TNFSF13, EHD1, GSDME, NDUFAF4, PLCB2, PYCARD, PCSK4, METRNL, MOCOS, SLC25A44, HIP1, ATXN1, LSS, UPF1, ACACA, NSD1, ACO1, TARS1, HSD17B4, EXOSC9, ADAM28, EML5, SPECC1, POLR1F, DNTTIP2, DNAJB9, NOS3, BCL7A, CAPZB, ARRDC4, HOMER3, ARPC1B, PLEKHH3, PLXDC2, ATP1A1, MPST, RBMS2, CD33, ERVK3-1, CD99, OSBP2, LMTK3, TIMM44, CHI3L1, CD1D, PLPPR3, SSBP2, FNBP4, MCM3AP, CCDC71L, NPC2, SLC25A1, CARS1, CST7, IGFBP7, SPATC1L, IFIT5, SEC24D, SAMD8, PROK2, TP53INP2, PABPC1L, AFDN, ACSS2, MTSS1, ADGRL3, ERO1A, CACNB4, SLC2A9, MYCBP2, P2RY11, EPHA1, ST3GAL2, GTF3C4, MNDA, NOG, S1PR4, JARID2, PLD4, RAB20, TREML2, HSD17B12, TBXA2R, MAZ, POLD2, BCAT1, FLOT2, SCX, HYOU1, PRXL2A, ZNF772, SEC61A2, MLST8, WARS1, PANK3, SSH1, SLC2A5, SNTB2, DDX56, RAB8A, EHD2, TSPAN32, PGAP1, CEP57, S100A13, SCARB1, RAD23A, BTD, ALDH16A1, TYMP, ECM1, HPRT1, HLA-A, ELOVL5, CYSLTR1, RBKS, SMARCD1, ETV4, CDC42EP1, URB1, RPP40, TRAPPC2L, SPNS2, S100A16, CCSER2, ANO7, NPC1, NFE2L1, SNTB1, EVL, GCH1, MMP17, SUPT6H, PHGDH, ZNF317, BCAP31, MAP3K8, ZFYVE16, RHOA, ZZEF1, PPARA, FKBP1A, CCDC9B, SPTB, MED16, SEC61B, MAGEF1, EPB41, SMG1, HMGCS1, PIM1, GLRX, CLPB, LDHA, ANXA2R, LAMP5, NBAS, KATNA1, BARX1, MAP2K6, PTPN21, TRIM39, MGAT3, PDIA4, NFE2L3, PDLIM1, PARVG, INTS7, CSF1R, PPP1R7, NDST1, CHST4, ATP11B, FZD8, USP21, NTSR1, CEBPA, CHERP, TASOR2, ZNF18, ABL2, PTPRJ, CCNA1, HADHA, NRIP1, NTMT1, NFATC3, CAP1, LIG4, STC2, HOXA11, DHFR, LIPG, MGST3, GPR84, DOP1A, MICU1, LTA4H, SNX10, TAPBPL, LRP3, ZNF142, PLEKHA2, FHIP2B, BSPRY, ERMP1, TM7SF2, PGM1, LCP1, EIF2AK2, XBP1, TMEM123, TFRC, LPCAT3, KLF3, CNN2, AKR1C2, TIMP1, ABCC4, MPZL1, CBFA2T3, GNB5, DHRS4L2, HMGB3, OXCT2, RNASE2, PCYOX1, STARD9, SIRPB1, CLEC11A, HEXA, KLC2, MED31, AIG1, SLC28A3, OAS1, RABGGTA, HCN3, PLEKHG4, SURF2, AHNAK, ZNF395, ZNF697, SETD6, NOP2, PLRG1, INSIG1, MDN1, MTMR6, RSU1, ULBP1, GNG2, MXRA8, CLN3, PCYT2, GMPPB, RAB11FIP2, PYGL, FBXL18, TBC1D26, SSR2, NEFH, HGF, RAB37, CRY1, FKBP5, ZNF480, ADAM8, ASAP1, STK17B, METTL1, SCPEP1, TJP3, PCLO, CREG1, SF3A1, SIMC1, APOBEC3B, GNAQ, TPM3, ICAM2, DST, SELENOM, MEPCE, FBXO30, PKIB, BCL2, KANSL3, CLASRP, PRR5L, PDE4B, MTHFD1L, PHTF1, SLC5A6, SSX2IP, STAB1, CEP164, ELOA, MRPL33, NEU1, KATNAL2, ATP8B3, SAV1, OAS2, GPAA1, PGRMC2, MXD1, MAK16, N4BP2L1, SHANK1, CALM3, HGFAC, TTC27, CERCAM, COX8A, CD44, SLCO4C1, DGKG, KAT6A, SLC45A3, NEIL3, LDLRAP1, TGFB2, SLC35F1, NOMO2, ZNF10, SEL1L3, MSMO1, ACAD10, CAT, WDR46, ZNF808, ADA2, VEGFB, APOLD1, GATA2, METTL9, SKIL, PLPPR2, IL3RA, CHST12, PTGES3L, NBR1, PCSK7, CSF3R, RPL36AL, STARD4, RAB26, THG1L, SREBF2, TNFSF10, CTDSPL2, HAPLN4, ARHGDIB, EIF4E3, TGFB1, WNT7B, MAGEB2, PTGIR, ITGA4, CTNND1, STING1, NIPSNAP3A, HAUS7, SEC23B, KDM5B, TRIM5, HRH4, TPGS2, CST3, INSIG2, RCC1, FLNA, LILRB4, BAZ1B, DENND10, CAPN1, CAPN15, TREM2, TRIM3, TMEM59, MANF, DUS3L, POLR1C, ALMS1, CCNG2, BIN2, POLR3A, DHCR24, ECH1, PIWIL2, TEX264, SEC61G, UTP14A, GDAP1, SLC7A1, ADRB2, TMEM45A, RTN3, ULK1, TRIM24, CHST10, EIF2AK1, VCL, MYO19, AGPAT2, PEAR1, MT1H, POLR1A, ENO1, SCD, MLKL, PDIA3, PSMC5, CD82, SAMD9, ZNF45, ZNF518A, CD55, SDC2, ARL11, SPSB2, KIR2DL4, DPYD, AKAP8, SNAP29, NCALD, SYCP2L, WDR97, DHX8, CZIB, ATF3, MAPRE3, LY6E, GIPC3, CAPN2, KIAA0232, COL15A1, TMED8, POLR3E, TMED5, TNFSF9, DHX36, TTC9, ZNF562, TXNDC16, DHX37, MTHFR, USO1, CAPNS1, GAL, CD70, ARHGAP12, CELSR3, ESYT1, TICRR, LMO2, DDX21, SGPP1, CCR2, MPG, GNG5, ZNF260, ALDOC, SPTSSA, FAM111B, ASCC3, CD2AP, AKR1C1, KCNE1, NCK2, OSBPL3, SFT2D3, AK4, FLAD1, VWA5B2, ZFPM1, CBX5, MBD1, KMT2D, CAD, UGDH, UBE2J1, RCSD1, TUBA4A, GNAS, ABTB2, CYB561D1, USP4, UTP20, KCNE3, ABHD8, SOCS2, CASC3, TRIM68, EBP, KMT2B, ZNHIT2, TNFSF13, KIF1B, RALB, CANX, CSTB, IFIH1, SLC22A4, GNA15, RPL22L1, AARS2, RASAL1, LZTS1, RTN4R, ARRB1, FKBP8, RRP9, ZNF333, RAB11B, AEN, RNF31, ELAC2, SLC12A6, BYSL, REEP6, TTLL5, F11R, BASP1, GNAI2, CHUK, ATP6V1A, MED13L, AMPD2, SFXN1, ZNF891, DOHH, ALDH1L2, TRIM39-RPP21, RAB7B, PNO1, FTSJ3, RETREG2, MORF4L2, LIN7A, PEX6, JAZF1, PRRG4, MYBBP1A, TST, ANLN, GOLPH3L, HOXA9, MARCHF3, TMEM52B, CIAPIN1, ADARB1, RHPN2, RAB5B, PRG2, ZNF704, GOLGA7, RIMS3, MSC, SPON2, DCUN1D3, ADSS1, ERP44, CLMB, PRCP, DNAJA4, QRSL1, PODXL2, RCOR2, PPRC1, CCT6A, ZFP36L1, GABRG1, ACSL4, DDX10, SERTAD2, RAP2B, PRDM4, ENSA, HYAL2, RREB1, MYNN, ACTG1, ADD3, MSRB1, FAM124A, FCER2, MIA2, TNFRSF14, SIX5, FDFT1, MFAP4, ZNF335, ATF7IP, CD4, TRMT1, ZNF101, FAN1, PAPLN, FADS1, RPN1, RNASE3, ATP2B4, LSP1, SDCBP, NTAN1, CBX6, SNX20, NOL6, CDC42EP3, CD69, ATP23, SLC20A1, HMGCL, CDK5RAP2, SNAPC4, NIPSNAP1, ITGB1, ATF2, HK3, KAT6B, CR1, CCL20, DDOST, GDAP1L1, DUSP16, SLC9B2, PNPLA2, TRPV6, SARS2, LPCAT2, SARDH, CAST, ISL2, MAPK6, NOM1, RSAD1, HPDL, FUCA2, LAMP2, ZBTB24, FADS2, GPR160, VPS13D, UBASH3B, IGFBP4, RIOX2, QTGAL, BTBD2, COX10, NKG7, SH3BP5, CREB5, ITIH4, SAFB, HSPB1, MTOR, RASGRP4, LMO4, ATR, SSR1, HSDL2, ITSN1, EGLN1, AATF, LAMP1, LMNB1, BCS1L, TRAM1, TMC8, FAS, MPEG1, WDR62, MZT2B, ADGRG5, FN3KRP, ERP29, TEP1, CREB3L2, SRGN, PPIP5K2, ORMDL3, GYS1, HSD17B11, ACOT7, TOR3A, GGH, VDAC3, SPOUT1, ZNRF1, SLC2A6, EEF1D, RAB27A, BRD9, TRAPPC1, PHLPP2, NIPAL3, DHRS4, PLAGL1, LRPAP1, TKT, FAM78A, PXN, RRAGD, IGLL1, ABCC6, RAB33A, PDZD7, SCAMP5, HVCN1, AP3S1, ACSL3, TNFAIP8, CHLSN, SIRPG, UBR4, BSG, TAOK2, CCL23, MLEC, GALM, ERCC4, BOP1, EVI2B, AP4E1, FYN, AFF1, PPIA, HSH2D, HOMEZ, RNASEH2B, LRSAM1, IRF5, AIMP2, IPMK, OSBPL9, EXOSC10, CD46, SLC29A2, PPP1R3G, TAF9B, RIDA, PPAN-P2RY11, DNMT3B, RP2, CCDC69, NOC4L, SDHC, SYTL1, SDF2L1, SIGLEC6, DDX51, EPB41L3, EPHB6, OTOF, PER2, RNASET2, PJA2, STEAP1, RAB3D, GRK1, MYB, IFI30, SCRN2, C1orf174, ECHS1, CIROZ, POLR3C, CDA, ORAI3, TPM4, PRDM1, URB2, TATDN3, STT3A, IDH2, TMEM221, TIMM23B, PPAN, KLHL42, ZPR1, PGAM1, MCEMP1, RPN2, RPS6KL1, OAS3, DGAT1, GMFG, LPIN1, STAG3, ZNF496, RASGRP2, KIAA1755, GLUL, CPD, APBB1IP, ICAM3, CALM1, MT1E, FYB1, PLP2, H1-0, ALAS1, C4orf36, MMAA, NRARP, PFKL, ABRACL, YPEL3, IL1B, AOAH, ELANE, VASN, PDHA1, TIPARP, PDCD11, APOC1, IL1RN, PLAC8, REPS1, LILRA2, NOP14

Column: 13148_2025_1812_MOESM2_ESM.xlsx-STable5-Unnamed_6
Genes (1841): TRMT1, SBF2, TMEM145, SARS2, PYM1, CDKN2C, VARS1, TSPAN32, PCDH9, SUCNR1, MDFIC, CD83, DBI, RRP12, GYG1, ICE1, ARHGEF18, PMP22, SYP, CITED4, ENSA, AIG1, SND1, CALM3, CHP1, IGSF8, SDCBP, BCKDHA, CDC25C, PLAU, ST13, WDR46, STAG1, PRDM10, MLST8, TMSB10, PLPPR2, SNX20, PTK2, IFI30, MRPL33, TAF9B, TM7SF3, PRR36, ZBED5, JARID2, PRG2, THADA, OST4, CHD8, RAD50, STEAP1, PDIA4, PCED1B, BIN2, TWSG1, XPO5, SESN1, WIPI1, ARRB1, SCRN2, LCP1, NAV1, ATR, CST7, RAB44, GNG5, RPS6KL1, TRAPPC2L, MYG1, PEAR1, OSBPL9, ATF5, RGS19, YARS1, MAPK6, NOM1, TAGLN2, FLNA, TPI1, CERCAM, MAGT1, LDLR, SSR3, RCSD1, PIWIL2, PHLPP2, PTPRJ, MMAB, NRM, BCAT1, AGTRAP, KANSL3, OTOF, SFXN1, AHRR, ZNF155, ZCWPW1, AKAP8, BCAP31, SPN, GGT5, ALMS1, WDR6, STK26, PIGW, NIPSNAP1, CD99, MYBL2, SUB1, ETHE1, UTP18, GTSF1, OTP, DUT, KDM7A, SFT2D3, FKBP8, CDC42EP3, PRKAR1B, DDX21, HSD17B12, VCL, SNX10, ADARB1, TM7SF2, KIAA1755, ADGRE1, FGFR4, COX6B1, MAGEF1, NEFH, SQOR, PHLDB1, MPND, ACTB, CD44, NDST2, OAF, CLMB, CSTF2, PC, F13A1, OSBPL5, DENND1B, TMEM45A, SLC27A4, HSD17B11, ASCC3, TUBA1A, SERPINB1, MPEG1, ZNF496, HCN3, FSTL5, GTF3C5, IL16, SH3BGRL, HOXA9, JAK3, CHI3L1, ACAD10, HMGCR, S100A10, PNKD, ACSL3, SLC20A1, ALDH16A1, LSP1, ELOVL6, ZZEF1, ABHD8, TEP1, MVD, PM20D2, IDH2, CERS1, AUP1, PLPBP, RNASEH2B, AXIN1, STAT3, UTP20, APOLD1, DHRS7, DDT, MED16, SSR2, ZNF26, FUCA2, DLL1, EOGT, LMO2, GRIN2D, LRRC8C, SEC23B, RAB33A, UPF1, CBX5, SEPTIN6, GATA2, TST, ACAT2, TGFB2, CCDC71L, SPOUT1, SLC2A6, SPHK1, GBE1, PDXK, NPC1, NPC2, TP53INP2, ZNG1B, GPATCH4, LZTFL1, RRP9, ANXA2, LRP3, FLVCR1, TAPBP, CFD, UBR4, SAMSN1, DDX54, NOP16, ZNF33B, NFE2L3, CSNK1G2, EGLN1, MKRN3, POLRMT, HSD17B7, LMNB1, FDFT1, AEN, EVI2B, PCSK4, TKT, BMP8B, RNF227, DNAJC24, FZD5, LPCAT3, RBM19, COL6A1, MED31, VPS13B, DHX30, NBR1, SNRPA, HSH2D, ARPC2, SMG1, ARHGAP33, SNTB1, SLC5A6, PRRG4, YPEL3, PEX6, RCN3, NAA80, SLC12A7, HP, RAD23A, TACC2, DLX1, DISP1, ASPNAT, IFNGR1, IGLL5, MLC1, ZNF692, GBGT1, RHPN2, TECR, MUC1, EHD1, CALM1, NOP2, ECPAS, AGAP6, PRKCSH, FANCA, PTGFRN, IFI6, SH2D3C, IRS2, ULK1, CSF3R, SAFB, ORC5, MPG, DPM3, ADGRG5, CTU2, RAC2, DUSP16, SESN2, NRG4, CCDC69, CDK5RAP2, WDR73, QTGAL, DDX56, ARL11, ACOT7, TPSB2, CUTA, ADK, FYN, SURF2, HIP1R, HSD3B7, SCP2, TYMP, CREG1, ZNF562, MXRA8, ADIPOR1, GEMIN5, PPP1R15A, HYAL2, ABRACL, FAM124A, PPIB, SLC26A6, RDH11, PRSS57, BLVRA, ANTXR2, ZNF761, VDAC3, FCER2, KDELR1, HPCAL1, HEATR1, URB1, VPS13C, ADAR, GCH1, SPTB, TFEB, CLEC11A, NIPBL, ATF2, PHACTR2, APOBEC3G, DHRS4L2, EPHA1, INSIG1, TMEM135, MCEMP1, NOP14, OSBPL3, SLC15A2, PLPPR3, TMEM255A, PRC1, SIPA1L2, MAPK3, CES1, TASOR2, IL4I1, HIPK3, PRKACB, PPP1R3G, LMO4, GTF3C3, CCDC150, ITSN1, HMGCS1, GPR160, NT5C2, PRDX2, PPAN-P2RY11, DISP2, ALDH1L2, KATNA1, CLOCK, DVL2, LRG1, ZNF783, SLC37A1, SLC2A4RG, RASGRP4, FZD8, ERP29, SPECC1, NFKBIA, MTOR, ITGAM, SERTAD2, SNAP29, GAS6, CPD, TAF1D, CANX, SNAPC4, CTSA, CTBP1, HK3, NUCB2, TPM4, CCSAP, HADHB, FAS, ZNF140, PIK3CB, IRF2BP2, ALDOC, HGFAC, CRELD2, IGFBP4, ECH1, PPAN, SLC28A3, HNRNPDL, TIMM50, ZNF428, MS4A3, KIFC3, TMC8, SLC25A44, LPCAT2, PLXND1, ARHGAP5, CREB3L2, CLCN6, HGF, ECHS1, SLC7A2, PLEKHG4, SYTL1, TICRR, NAA15, SEC61B, MPST, MTM1, MORF4L2, DRAM1, PLK2, TP53I11, NEU1, CAPN2, SPATC1L, RIOX2, SFXN3, SERINC2, CALML4, FGL2, SPNS3, ZDHHC20, BOP1, CD300C, NOS3, CALR, SUPT6H, PCLO, GBP2, QPCTL, BCL2, GCLC, DDX10, TRIM68, PEBP1, MAZ, ALAS1, PIGO, CASC3, ADNP, PPP1R7, GLO1, JAG2, SNRPD3, SARDH, ANLN, MAPK14, PNPLA2, CD300LF, TMEM164, TARS1, NFATC3, SCARB1, CORO2A, ZNF518A, GRAMD4, N4BP2L1, ITGB5, ELANE, ADGRE5, TMEM154, TBXA2R, MNDA, GOLGA7, TAF4B, HILPDA, S100P, CBX1, MMAA, VEGFB, ANKMY2, APOBEC3B, UBA7, VAMP8, DHX36, ETV4, EID2, SPRY4, ABCC4, SCARF1, ZNF225, TRIM3, SH3BP5, MYLIP, GDAP1, CHST10, DNAJA4, LMAN1, MZT2B, PARVG, PDIA3, ORMDL3, SIRPB1, PYGL, ELOVL3, CDC42EP4, CYB5D1, NINJ2, TPP1, HHEX, CAPN15, DOHH, CELSR3, TUBE1, AOAH, RBMS2, ZNF185, KATNAL2, WDR75, RDH10, ZNF527, GNG4, RNF24, ZMIZ2, RNASE2, ZFR, CZIB, PLEKHH3, SCUBE1, ELOVL5, CNN2, ZNF529, RGS18, RAB11B, HYAL3, GRSF1, HSD17B4, GDF11, FKBP1A, LY6K, STAB1, ZNF317, ATP8B3, SMIM30, MFAP4, PEX26, MSC, CHST12, SPTBN1, DNAJC17, MARCHF3, STAU2, MFGE8, IL3RA, BEND5, CRYBG1, HMGCL, TGFB1, SIGLEC6, PCYT2, CSTB, ARRDC4, ENOSF1, IRAG2, EXTL3, BBLN, NCALD, DHX8, ADHFE1, FAM117A, HERC1, STC2, PPARA, ERVK3-1, PLEKHA2, TMEM59, EBP, DNMT3B, SEL1L3, ADAM28, BAIAP2L1, CFL1, CDKN1A, DCAF17, RNF125, PELP1, SARNP, TMEM97, XK, USP21, ZNF772, ZNF45, ZNF107, PTPN12, SLC3A2, PTPN22, RAB1B, MPP1, IL1RN, AZIN2, STING1, CLEC5A, AACS, PER2, KIF1B, SLC7A1, EPB41L3, ZNHIT2, GALM, RRAGD, GABRG1, MAP2K6, NOP9, KLF3, PRKCD, ATAD3A, RET, RFX3, TOP2B, CCR2, NFKBIE, TIMP1, CD33, CYP51A1, CYSLTR1, RBM22, TPMT, ZNF134, GTPBP4, ANKH, STAT1, STT3A, TJP3, B3GNT5, TTC7A, ELOA, GRK1, TAOK2, DPYD, PPARD, USP4, TREML2, MTARC1, GM2A, RPL36AL, TMED5, ZNF235, APLP2, DUSP8, HSPA5, CD82, STAR, URB2, JDP2, PDCD4, RAB27A, RABGGTA, NREP, FN3KRP, AMPD2, ZNF84, TTC3, ARHGAP21, PLD4, NRIP1, CYB561D1, TNFRSF1A, EXOSC10, THEM4, BARX1, PSTK, IDH1, PLD2, PBXIP1, KLC2, TFB2M, SGPP1, RAET1E, ERCC4, TMSB4X, LIPA, SNX3, VKORC1, TMED10, FKBP5, BTG3, LZTS1, VASN, TBL3, CTSD, STRIP1, PGM1, MT1E, PNPT1, VWA5B2, ZNF302, PJA2, CHST2, MLEC, PGAM1, GLUL, PNPLA3, PDK3, SC5D, NRROS, MGST1, FNBP4, KMT2B, GNAS, STRADB, NFXL1, GOLPH3L, SIAE, CETN2, MEPCE, LBR, LMTK3, SHISA2, GPRIN1, ADIPOR2, PACRGL, DPH2, CAD, RAB11FIP2, CEBPA, GPI, JUN, JRK, NEK3, FCGR2A, CAPZB, EZR, TMED2, SKIL, PRCP, CCT6A, PRAME, COL15A1, KLHL30, AP3B2, HEXA, PNO1, ARHGEF6, KMT5A, KAT6B, TGM5, OAS1, PSMC5, CHFR, SPSB2, HVCN1, RAB3GAP2, INSIG2, KCNE1, PGAM4, MXD1, GDF1, COX10, NTMT1, GDAP1L1, HRH4, GNA15, IL1B, PINK1, ZFP36L1, APLN, MAPRE3, ZPR1, TSC22D4, CD4, LOC102724560, RTN4R, NOLC1, ZNF407, TTC27, CENPI, TTC9, GGH, SCIMP, PDGFA, DOP1A, UBE2J1, ARMC6, TMEM65, TNFSF9, SLC35F1, LGALS8, POLR1F, CPAP, PHACTR1, EFNB1, PLP2, EMG1, CCNA1, PRMT6, SEC61G, CD1D, CD70, LDHA, CEBPD, TRIM39-RPP21, WWOX, CHAC1, MVK, H3-3A, POGK, IFITM2, MSN, VARS2, MYO10, DCAF4L1, HOXA11, TPM3, PRPF40B, PSAT1, ARPC1B, FLAD1, TNFSF13B, KDM5B, OSTC, ORM1, DGCR8, GOLM2, AGAP2, ANK2, MDH1, ZRSR2, PAPPA2, AARS2, ANKRD52, ATP2B4, GMCL1, YIF1B, SIRPG, ZNF845, GNAI2, IFIH1, EIF2B4, ARLN, ASB2, TRAM1, PRTN3, PXN, SLC7A5, ANXA4, MYL12A, C5orf24, RAB4B, PALM, SLC39A8, RCOR2, SERF2, FER, APOBEC3C, ATXN1, MPC2, WNT7B, TTLL4, S100A16, HIP1, WDR62, WT1, ZNF264, TMEM116, STK17B, IMPA2, PLAUR, ILRUN, CALCOCO2, COTL1, SLC29A1, BAZ1B, FAM162A, PODXL2, BRD9, SLC22A4, ZNF260, TRAF3, PELI3, MGAT3, TENT5A, RTN3, ACSL4, ORAI1, RPN2, CTDSPL2, GRWD1, PRDX6, CDHR1, NKG7, TNFAIP8, NDUFB8, CXCR4, ZDHHC8, NTAN1, UTP15, MYB, DUS3L, PRR11, MELTF, ABCB4, SQLE, ASF1A, PRDX5, CD244, PACC1, PRMT5, CLASRP, SCAF8, VPS13D, NFE2L1, AMMECR1, TXNDC16, MTHFD1L, NFE2, APBB1IP, PYGB, GCFC2, DOCK6, S1PR4, TSPYL4, SNTB2, TLN2, SMG5, ZNF227, OS9, LIPG, SLC17A7, RILPL2, BEGAIN, RIDA, TCIRG1, ITIH4, TPCN1, STT3B, RAB26, MAP3K1, ARHGEF19, ABCC6, MX2, WBP2, CALHM2, TMT1B, PTMA, IFI27, FBLN1, HSBP1L1, ZNF395, SEC24D, CPT1A, LY6E, MARS2, ZBTB40, TNFSF13, PRMT3, SRP14, CIAPIN1, PDE4D, SEC23A, AZU1, PYCARD, AGA, SCD, NFKBIB, INPP5A, ZNF142, HEXB, DZANK1, RBM38, SRGAP2, TMED8, ECM1, UTP14A, CD46, LST1, PLA2G4C, CD63, DMXL2, ZNF18, MAK16, CYP4F3, MKNK1, PLXNA1, IQSEC3, SAMD8, ZNF286A, ABCA2, APOL4, DYSF, RREB1, POLR1C, LILRB1, CD151, GPR63, GAPDH, SSH1, VGF, NOL6, ZNF480, GALNS, TOR3A, IGFBP7, SDHC, TRIM5, THG1L, ZNF268, NSUN5, FAM78A, UACA, PCYOX1, CST3, PARP9, CHLSN, ELAC2, RAB37, GAL, ESYT1, MRC2, ATF3, RAB11FIP3, MX1, CAMTA2, CD53, AK7, GNB5, NRARP, EEIG2, CD300LB, DHRS4, CDK2AP1, GFI1, NUP210, UBL5, MAP4, EPB41, ANO7, ASMTL, CTNNBIP1, ABHD4, RXYLT1, ZNF7, RSAD1, ACTG1, BAHCC1, AMIGO3, TMEM123, ITM2C, BCL7A, MICU1, HOXA13, PML, ABHD17A, HPDL, ABCE1, SEZ6L2, TEX264, ZFPM1, SLC25A23, POLR3A, F11R, CEP70, TMEM14C, APOC1, ZNF101, DECR1, ZNF595, PRDM1, MPC1, BIRC6, THEM6, PPRC1, C11orf21, DNAJB9, CAP1, BTBD2, BAZ2A, METRNL, PKIB, HEBP2, NFIL3, CIROZ, VENTX, NUDT7, FBXO16, RHOA, AK4, PARP14, H1-10, LBHD1, WDR97, LAMB3, PROK2, TIPARP, ALDH6A1, ACLY, PABPC1L, KMT2D, PIK3R2, SRGAP2B, EEPD1, CEP164, ADSS1, MSMO1, CITED2, ACO1, SLC12A6, AHNAK, FAN1, ARHGEF12, ISL2, SPNS2, RALGAPB, EPSTI1, CBFA2T3, PLEKHA4, SLC25A1, P4HB, MYNN, FEM1A, MTSS1, FADS2, PTGES3L, RABGGTB, DENND1A, KCNE3, AGPAT3, CR1, PPIA, TRPM4, SRA1, ATP6V1A, CMYA5, NHSL2, SLC39A13, CTNNAL1, SLCO4C1, POLR3E, SCAMP5, KLHL42, ICAM3, GGA1, GPAA1, ABCB11, DCAF13, DHCR24, HYOU1, GPR85, IMP4, IRX3, NR1D2, PIP4K2B, ABL2, ZNF335, TBC1D1, ADAM8, KIAA0232, PSTPIP2, SIGIRR, INHBE, SETD6, SARS1, SNTA1, DHRS3, MYBBP1A, GYS1, BYSL, SLC16A3, UGDH, CDIN1, NEURL4, ENO1, PFN1, MIF, INPP5E, IMPDH2, CSF1R, FAR2, FMNL3, ATXN7L2, FAM111B, MPI, AP4E1, DCAF6, FARSB, EMP3, CCNG1, DDX51, ZFP36L2, MYL12B, SLC29A2, IQGAP3, NEIL3, DHRS9, ARHGEF11, INPP5J, CARD9, EXOSC9, PUF60, ULBP1, CKS2, LGALS12, HAUS7, PCK2, GSN, ABTB2, CEL, ZDHHC3, ACSS2, RPS19, CCL24, CADM1, LAMP5, S1PR5, SLC2A5, POLR1A, TMEM41B, SZT2, ACACA, STARD9, ARAP3, LIG4, CARS1, SIX5, PGK1, HSP90B1, LAMP2, RTL5, RANBP2, ADAMTSL4, SLFN11, IGLL1, SIGLEC1, WDR43, WDR27, LRSAM1, MAGEB2, MBD1, FXYD5, EML5, CREB5, SCPEP1, GPT2, VPS26A, ZFAND2B, MEF2C, ADA2, CFP, SESN3, REEP6, KCNC4, ALDOA, MSRB1, TGFBR1, ITGB7, USP36, CHD7, PPIP5K2, BASP1, P2RX1, ANXA1, PTPN21, CAST, MCM3AP, DOCK10, TRAPPC1, ATP5MC3, OGFRL1, NOG, BHLHE40, SAT1, FES, SDF2L1, GEMIN4, EML3, OAS2, ZFAND4, UBASH3B, NSMCE4A, AGPAT2, CCSER2, RPP40, GPAT4, RASSF3, CASKIN2, GIPC3, NUFIP1, TRIM24, TIFA, CAPN1, PLCB2, PRKAR2B, TFRC, EMB, RP2, EIF2AK2, CCPG1, EPHB6, BTD, RESF1, TTC4, SDC2, PIM1, C3AR1, SPTSSA, LILRA2, ZNF506, SF3A1, NSD1, WDTC1, NCKAP1L, PDLIM1, SLC71A1, TNFRSF14, PHLDA2, QRSL1, TAPBPL, ADD3, SGPL1, RELB, RRS1, JAZF1, MTHFR, ZNRF1, SLC50A1, TIMM44, CYBB, ARMC9, SPATA2, ITGB2, CRY1, RAB20, FYB1, DDX20, IFNGR2, BCS1L, MARS1, ANXA2R, SMARCD1, KCNQ3, SSR1, NBAS, PDHA1, OSBP2, SMYD2, GRN, NTSR1, PARP12, ITGA4, PANK3, GAMT, PGRMC2, PNN, VAT1, HAPLN4, ATP6V1C2, CD164, ZNF808, LAMC1, MYO6, NDUFAF4, KBTBD8, ZNF274, PNMA5, CD2AP, GMPPB, ERO1A, WDFY1, SLC9B2, TIMM23B, ZNF333, MOB1A, LANCL3, RIMS3, AKR1A1, NMD3, MAD2L2, WARS1, TATDN3, P4HA1, TRAF3IP2, MYO19, RAB7B, SKIDA1, ACADM, FBXL18, CHST4, ECE2, DHCR7, RAB3D, GARS1, TPGS2, NCK2, SSX2IP, TRNP1, PGM3, LAMP1, ANP32E, AIMP2, GPR84, FADS1, NEK9, ZNF891, EPX, ZNF10, FBXO30, PRKAR1A, LDLRAP1, MCRIP1, TMEM38A, PLIN3, ABCB10, GAA, SRGN, SLC2A9, USO1, RAB8A, MGST2, XBP1, SLC33A1, LRRD1, BIN1, DHFR, MGST3, MED13L, NDST1, STAG3, LILRB4, ZNF181, HADHA, PLXDC2, TSEN15, ST3GAL2, RPN1, RCC1, SREBF1, EIF4EBP2, GNS, METTL9, TMEM221, RRM2, TRIM44, PGPEP1, ATF4, BSG, ZNF704, NOL11, PLBD2, FAM156A, FAM219A, RNASE3, TRIM39, HAL, SLC17A9, CD55, DCUN1D3, CAPNS1, USP44, ERG28, IDI1, SLC2A3, FDPS, AFDN, KRI1, CDC42EP1, TMEM268, ATP23, TUBGCP5, STMN1, SLC27A1, RAB3GAP1, SLC6A13, ZNF664, AP3S1, PDCD11, PTGIR, ADA, PDE4B, CCL20, SMPDL3A, PAK1, E2F6, TNFSF12-TNFSF13, RSU1, MIER3, CD69, HSPB1, ACSL1, AKR1C1, RBBP7, PIEZO1, NFKB2, RNASET2, COX8A, TNFSF10, DDX47, CEP57, PGAP1, DGAT1, SPON2, GOLGA8B, ALCAM, NLRC3, GMFG, SLC25A40, ZNF530, LYRM1, ADRB2, AGRN, CEP19, NSDHL, MYCBP2, RHEX, TUBA4A, P2RY2, ATP6AP2, CBX6, IGSF9B, DNM1, CCNG2, RALGAPA1, ARHGEF2, REPS1, CKAP4, KLHL35, SLPI, HLA-A, FTSJ3, MGMT, COG2, DUSP6, FAM135A, RASGRP2, PFKL, TUBA1B, NES, ENTR1, SREBF2, TRPV6, MAP3K8, WDR35, FLT3, ORAI3, PGM2, USP45, TRPV2, S100A9, ATP6AP1, LRPAP1, TEC, TOP2A, PRICKLE1, MIA2, LAPTM5, ZBTB24, UBE2F, SEMA4B, PCDH12, STARD4, RAB5B, LOXHD1, NUSAP1, VIM, MAU2, SFXN4, B4GALT5, EHD2, SMYD5, PLAGL1, ARRDC1, ZBTB38, SEC61A2, OXCT2, PTEN, METTL1, ZNF200, ODC1, DCAF7, RASAL1, H1-0, MOCOS, RBM14, MISP, SPIN4, CISH, TREM2, BSN, MANF, ZNF683, NOC4L, PRKCB, GLRX, PASK, CNTNAP4, HMGN1, ATP11B, FHIP2B, PCYOX1L, ZFYVE16, FASN, SLC43A3, HELB, MYADM, EIF4E3, CCL23, TMEM14A, FUT4, FSCN1, SCX, ALAD, KSR1, SLC39A11, SAMD9, HMGB3, RBM47, WDR91, DBP, CACNB4, PGP, ZNFX1, DGKG, ZNF697, SLC29A4, CTNND1, ARHGAP12, SON, ERP44, NLE1, DERL2, KDELR2, ITGA7, COPE, WDR25, SAFB2, PPP1R13B, BRICD5, RNF31, POLR3G, TMA7, TNXB, PSMC3IP, DDOST, POLD2, POR, ATF7IP, NGLY1, BMF, ACTN1, CHERP, CAT, RALB, OAS3, MLKL, ZNF532, LAT, IPO13, IPO4, PSORS1C2, DNAJB12, SOCS1, GADD45B, ADGRL3, RETREG2, LRWD1, ATP1A1, CCAR1, ANXA11, SYT11, INTS7, PDZD7, ADAM10, ZNF618, NIPAL3, EVL, IPMK, SLC75A1, PECAM1, SH3BGRL3, IQGAP2, TSPO, FOSL2, EEF1A2, PRXL2A, TMEM52B, RXFP1, S100A4, GANAB, PLXNB2, KCNG1, PDK1, SLC45A3, KIR2DL4, ARHGDIB, PDIA6, AKR1C2, RPS6KA2, DNPH1, JUND, MT1H, PCLAF, FLOT2, MAPK9, DENND10, ARMC5, LTA4H, CFAP92, RUNX2, CTPS1, NECTIN2, CMTR1, PLRG1, FUT7, PLAC8, TMTC3, NADSYN1, DERL3, POLR3C, ANKRD33B, CHPT1, LSS, MMP17, C1orf174, KCTD15, CYB5B, MPZL1, RBKS, HOMER3, NUCB1, MTMR6, DST, PHTF1, MDN1, SHANK1, CPNE2, ICAM4, VWCE, BSPRY, EIF4A2, ASNS, GSDME, QTRT1, KAT6A, P2RY11, ULK2, SELENOM, ICAM2, CHRM5, SYCP2L, SECISBP2, IFRD1, CD84, C4orf36, LPIN1, PAPLN, PTGDS, ENDOD1, SIMC1, SLC16A13, MYO18B, CCDC9B, AATF, EEF1D, ASAP1, SYNPO2, TTLL5, LCP2, THBS1, SSBP2, ITGB1, TK1, RAP2B, EIF2AK1, EPOR, LRBA, LIN7A, PTPRCAP, DHX37, CHUK, ID1, RPL22L1, S100A13, MROH1, GNG2, PHGDH, RFLNB, ZNF180, DSTN, ENTPD4, ZNF37A, PRR5L, CLPB, CDA, NIPSNAP3A, LITAF, SYPL1, HIF1A, DBNDD1, NHERF1, PTPRN2, AFF1, DNTTIP2, CTH, SLC6A9, SAV1, HPRT1, PRDM4, BNIP3L, RAB13, CCNYL1, ERMP1, GTF3C4, PCSK7, HSDL2, GNAQ, IFIT5, IRF5, PRDX3, MPO, TLE1, MMP15, SOCS2
